Gene lists read by software from the paper's tables and supplementary files (Rummagene). Names were converted to human gene symbols, whatever the organism studied; row order is not kept.

Genes (1152): A2M, AANAT, ABCD4, ABR, ACE, ACTC1, ACTN1, ACVR1, ACVR1C, ADA2, ADAM12, ADAM15, ADAM2, ADAM23, ADAMTS1, ADAMTS5, ADAMTSL4, ADARB1, ADARB2, ADCYAP1, ADIPOQ, ADM, ADRB1, AEBP1, AGGF1, AGPAT1, AGTR1, AHR, AHSG, AIFM3, AIPL1, AKAP13, AKR1C3, ALCAM, ALDH1A2, ALDH1A3, ALDOB, ALK, ALX4, AMBP, AMHR2, AMIGO2, AMOT, AMPH, ANGPT1, ANGPT2, ANGPTL1, ANGPTL4, ANTXR1, ANXA1, ANXA3, ANXA5, ANXA9, AOC3, AP1S2, AP2A2, AP3B2, APBB1, APH1B, APLP1, APOA1, APOA2, APOB, APOC1, APOC3, APOE, AQP3, ARC, AREG, ARF6, ARHGEF17, ARHGEF2, ARHGEF9, ARID5B, ARNT2, ART4, ASGR1, ASPN, ATL1, ATOH1, ATP4B, AVEN, AVP, AVPR1A, AZGP1, B3GALNT1, BAG3, BANK1, BARD1, BBS4, BBS9, BCAM, BCL2L13, BCL2L14, BCL6, BCL7A, BCL9L, BDKRB1, BDNF, BECN1, BFAR, BLID, BLOC1S1, BMF, BMP1, BMP10, BMP15, BMP2, BMP4, BMPR1A, BMPR1B, BMPR2, BNIP3L, BOC, BRCA1, BTG1, BTLA, C1D, C1QTNF2, C1QTNF3, C1QTNF7, C1R, C1RL, C1S, C3, C3AR1, C4BPA, C4BPB, C5AR1, C6, C7, C8B, C9, CADM1, CADM2, CALCOCO2, CALY, CAMK2G, CAP1, CARD11, CARD6, CARD8, CASP3, CASP4, CASP6, CASP8, CASP9, CAVIN2, CAVIN3, CBLL1, CBX4, CCBE1, CCKBR, CCL17, CCL19, CCL2, CCL25, CCL26, CCL7, CCN1, CCN2, CCN4, CCN5, CCNE1, CCR3, CD109, CD163, CD163L1, CD19, CD1D, CD244, CD248, CD2BP2, CD300A, CD300LB, CD300LF, CD34, CD36, CD3G, CD53, CD55, CD59, CD63, CD72, CD82, CD84, CD86, CD93, CD99, CD99L2, CDC42, CDH1, CDH11, CDH13, CDH19, CDH2, CDH3, CDH5, CDH7, CDKN1A, CDKN1C, CDKN2A, CDKN2B, CDKN2C, CDON, CDSN, CEACAM3, CEBPA, CEBPB, CENPV, CERCAM, CFB, CFH, CFHR2, CHAC1, CHEK2, CHL1, CHST10, CHST11, CIB4, CIDEB, CIDEC, CITED1, CLCF1, CLDN10, CLDN11, CLDN17, CLDN18, CLDN2, CLDN20, CLDN23, CLDN5, CLDN6, CLDN9, CLEC4F, CLEC5A, CLSTN2, CLSTN3, CLTC, CLU, CMTM3, CMTM5, CMTM6, CMTM7, CNTFR, CNTN1, CNTN3, CNTN4, CNTN6, CNTNAP1, COL11A1, COL11A2, COL12A1, COL13A1, COL14A1, COL16A1, COL18A1, COL1A1, COL1A2, COL24A1, COL27A1, COL28A1, COL2A1, COL3A1, COL4A1, COL5A1, COL5A3, COL6A1, COL6A2, COL6A3, COL8A1, COL8A2, COLEC12, COMP, CORO1A, CPS1, CPXM1, CPXM2, CR1, CRKL, CRLF1, CRLF2, CRP, CRYAB, CSF1, CSRNP3, CTF1, CTLA4, CTNNA2, CTNNBIP1, CTSB, CTSE, CTSF, CTSK, CTSW, CTSZ, CUBN, CXCL10, CXCL16, CXCL17, CXCL2, CXCL3, CXCL9, CXCR4, CXCR6, CYSLTR1, CYTH2, CYTH3, CYTL1, DAPK2, DCAF1, DCBLD2, DCDC2, DCHS1, DCN, DCUN1D3, DDAH2, DDIT4, DDR2, DDX20, DEFA6, DEFB129, DENND1A, DFFA, DFFB, DGKA, DGKB, DGKD, DLC1, DMP1, DNAAF10, DNASE1, DNER, DNM1, DNM3, DOCK7, DOCK9, DPT, DRD2, DSC3, DSG3, DUSP1, DUSP6, E2F2, EBF1, EBF2, EBF3, EBF4, ECM2, ECSCR, EDAR, EDNRA, EFNB2, EFS, EGR1, EHD2, EI24, ELMO1, EMILIN1, ENG, ENPP2, EPB41L5, EPHA2, EPHA3, EPHA7, EPO, ERAP1, ERC1, ERCC6L, ESAM, ESR2, EXTL1, F3, F5, F8, FABP4, FAIM2, FAM3C, FANCC, FANCD2, FASTKD1, FASTKD2, FBLN5, FBLN7, FCER1A, FCER1G, FCGR2A, FCGR2B, FCMR, FCN1, FCRLB, FERMT2, FEZ1, FEZ2, FGA, FGB, FGD1, FGD3, FGF1, FGF10, FGF19, FGF2, FGF7, FGFR1, FGG, FIS1, FKBP10, FKBP1B, FKBP5, FKBP7, FKBP8, FLI1, FLNA, FLRT1, FLRT3, FLT3, FLVCR1, FMO1, FMOD, FN1, FNBP1, FNDC3A, FOLR1, FOSL1, FOXC1, FOXC2, FOXD1, FOXD2, FOXP3, FOXQ1, FOXS1, FPR1, FRAT1, FREM1, FREM2, FSCN1, FSHB, FSTL1, FSTL3, FTO, FXN, FXYD5, FYN, GAD1, GADD45A, GADD45B, GAGE1, GAL, GAP43, GAS1, GCNT2, GDF15, GDF3, GFUS, GHR, GJA1, GJB6, GLI2, GLI3, GNAI2, GNAO1, GP9, GPNMB, GPR183, GPR65, GREM1, GREM2, GRIK2, GSN, GSS, GSTP1, GULP1, GYPC, GZMB, HABP2, HAMP, HAND1, HAS1, HAVCR1, HCFC1R1, HCFC2, HCK, HDAC7, HDAC9, HELLS, HGF, HHEX, HIVEP2, HIVEP3, HLF, HMGB2, HMHB1, HOOK2, HOXA5, HOXA7, HOXB4, HPGD, HPGDS, HRG, HRH1, HRH4, HSH2D, HSPA9, HSPB1, HSPG2, HTR2B, HTRA1, IBSP, ICAM1, ICAM4, IDO1, IFI16, IFI27L2, IFNAR1, IFNAR2, IFNGR2, IFNW1, IFT122, IFT140, IGF1, IGF2BP1, IGFBP3, IGFBP7, IGSF10, IGSF11, IK, IKBIP, IL10, IL10RB, IL11, IL17C, IL17RB, IL17RD, IL1A, IL1R1, IL1RAP, IL1RN, IL20, IL20RB, IL21R, IL22RA2, IL23A, IL26, IL3, IL38, IL6, IL6R, IL6ST, IL9, ILDR2, ILF3, ILK, ING2, INHA, INHBA, INHBB, INS, IP6K2, IRAG2, IRAK2, IRAK3, IRF1, IRF4, IRF8, IRS1, ISG20, ISLR, ITGA1, ITGA11, ITGA5, ITGAM, ITGAV, ITGB1, ITGB2, ITGB5, ITGBL1, ITM2B, ITPKB, ITSN1, JAKMIP1, JAKMIP2, JAM2, JUNB, KAT2A, KCNJ8, KDR, KIFAP3, KIFC3, KLF2, KLF6, KLHL13, KLHL20, KLHL21, KLRF1, KNG1, KRT20, L1CAM, LAIR1, LAIR2, LAMA2, LAMA3, LAMA4, LAMA5, LAMB1, LAMB2, LAMC1, LAMC2, LATS2, LAX1, LCK, LEAP2, LECT2, LEF1, LGALS1, LIF, LIFR, LILRA2, LILRA6, LILRB3, LILRB4, LIMS1, LIMS2, LIN7A, LIN7C, LITAF, LLGL1, LOXL2, LPL, LPXN, LRIG2, LRP1, LRP5, LRP6, LRP8, LRRC17, LRRC8A, LRRK2, LSAMP, LSP1, LST1, LTB4R2, LTBP1, LTBP2, LTBP3, LTC4S, LY6D, LY6G6C, LY6H, LY86, LY96, LYAR, LYST, LYVE1, MADD, MAEL, MAGED1, MAGEH1, MAMDC2, MAOB, MAP3K10, MAP3K3, MAP4K4, MAPK3, MARCO, MARK1, MARK2, MC1R, MCAM, MDFI, MED1, MEF2A, MEGF10, METTL1, METTL13, MFAP4, MFGE8, MGST1, MIB1, MITF, MLLT11, MLLT3, MMRN1, MNT, MOV10L1, MPP1, MPZL3, MR1, MRAP, MRC2, MRPL41, MS4A1, MSH2, MSLN, MSN, MSR1, MSX2, MUC16, MYADM, MYBPC1, MYBPH, MYC, MYO18A, MYO6, NANS, NCF2, NCSTN, NDFIP1, NDN, NECTIN2, NECTIN4, NEFL, NEGR1, NELL2, NEO1, NFATC1, NFATC4, NFE2L2, NFIL3, NFKB2, NFKBID, NFKBIE, NGEF, NGF, NGFR, NID1, NID2, NINJ2, NKAP, NLGN1, NLGN4X, NLGN4Y, NLK, NLRC5, NLRP1, NLRP2, NLRP3, NME1, NME5, NODAL, NOG, NPC1, NPHS1, NPY5R, NQO1, NR1H4, NR2F2, NR4A1, NRCAM, NRGN, NRP1, NRP2, NT5E, NTSR1, NUP62, NUP85, OLR1, OMD, ONECUT2, OPCML, OPRM1, ORM1, OSCAR, OSM, OSMR, P2RY12, PAAF1, PAFAH1B1, PAFAH1B3, PAGE1, PAK1, PARVA, PARVG, PAWR, PBX1, PCDH12, PCDH19, PCDH7, PCDH8, PCDH9, PCDHA10, PCDHAC2, PCDHB13, PCDHB14, PCDHB15, PCDHB2, PCDHB3, PCDHB4, PCDHB5, PCDHB6, PCDHB7, PCDHB8, PCDHGA3, PCDHGA4, PCDHGB7, PCDHGC3, PCDHGC4, PCSK5, PDCD1, PDCD11, PDE1B, PDGFB, PDGFC, PDGFD, PDGFRA, PDGFRB, PDGFRL, PDLIM7, PDPN, PDZD2, PEA15, PEAR1, PEG10, PEG3, PGGHG, PHB1, PHLDA1, PHLDA3, PIGR, PIK3CB, PIM1, PIM2, PINK1, PIWIL4, PKHD1, PKN1, PKN3, PLA2G4A, PLA2G5, PLAGL2, PLAT, PLAU, PLAUR, PLCE1, PLCG2, PLD2, PLEKHG2, PLP1, PLPP1, PLPP3, PLXNA3, PLXNC1, PMAIP1, POLR1G, POLR3D, POLR3G, POMP, POPDC1, POSTN, POU4F1, PPARD, PPBP, PPIC, PPID, PPIL2, PPP1R13L, PPP1R15A, PPP2R2B, PRAME, PRDX2, PREX1, PRKAA2, PRKAB2, PRKAR2A, PRKD1, PRNP, PROK2, PRPH2, PSMB6, PSMB9, PSMC5, PSMD12, PSMD9, PSME3, PTGDR, PTGDS, PTGER2, PTGER3, PTGER4, PTGES, PTGFR, PTGIS, PTPRE, PTPRH, PTPRM, PTPRU, PTRH2, PTX3, PXDN, RAB11FIP4, RAB13, RAB18, RAB3B, RAB3C, RAB3D, RAB7A, RAB8A, RACGAP1, RAD9A, RAMP2, RAMP3, RAPGEF4, RARB, RASGRF2, RBP4, RBPJL, RELN, RET, RETN, RFFL, RFX4, RFX5, RFX6, RGS2, RIMS1, RIMS2, RIN2, RIPK2, RNASE2, RNF34, ROBO2, ROCK1, ROCK2, RORA, RPS6KA2, RRAD, RRAGA, RSPH3, RTN4, RUNX1T1, S100A13, S100A7, S100A8, S100A9, S1PR3, SACS, SATB1, SBNO2, SCARB1, SCARF2, SCG2, SCGB3A1, SCN2A, SELE, SELP, SELPLG, SEMA3A, SEMA3E, SEMA4B, SEMA4C, SEMA4G, SERBP1, SERPINA3, SERPINB2, SERPINE1, SERPINE2, SERPING1, SERPINI1, SFRP1, SFRP2, SFRP4, SGK1, SH3GL1, SH3GL2, SH3GL3, SH3GLB1, SH3PXD2B, SHB, SHF, SIGLEC1, SIGLEC11, SIGLEC7, SIGLEC8, SIPA1, SIRPA, SIRPG, SIX4, SKAP1, SKI, SLC11A1, SLC14A1, SLC1A1, SLC1A2, SLC20A1, SLC5A11, SLC75A1, SLFN11, SLFN12, SLIT1, SLIT2, SLIT3, SLPI, SMAD3, SMARCD2, SMOC1, SMPD1, SMPD2, SNAI1, SNAP23, SNAP25, SNCA, SNRK, SNX1, SOCS5, SON, SOX18, SOX2, SOX7, SP3, SPARC, SPARCL1, SPHK1, SPOCK1, SPP1, SQSTM1, SRPK1, SRPX, SRPX2, SSPN, SST, SSX2IP, STAB1, STAT6, STEAP4, STING1, STK17A, STK3, STK38, STON1, STX1A, STX4, STXBP1, SULF1, SWAP70, SYT1, TAC1, TACR1, TAFA1, TAFA2, TAFA4, TAFA5, TAP2, TAPBPL, TBX3, TBXAS1, TCF3, TCF7L1, TEK, TFDP2, TFPT, TGFB1I1, TGFB2, TGFB3, TGM2, THAP12, THBD, THBS2, THBS3, THBS4, THRB, THY1, TIAM2, TIE1, TIMD4, TIMP2, TIPARP, TIPE2, TKTL1, TLN1, TLR2, TLR4, TLR5, TLR7, TLX1, TLX2, TMEM161A, TNFAIP3, TNFAIP6, TNFRSF10A, TNFRSF12A, TNFRSF14, TNFRSF17, TNFRSF19, TNFRSF1A, TNFRSF8, TNFRSF9, TNFSF4, TNFSF8, TNIK, TNIP1, TNIP3, TP53BP2, TPBG, TPD52, TPX2, TRADD, TRAIP, TRAP1, TREM1, TREM2, TREML1, TRIB2, TRIM16, TRO, TSC22D3, TSLP, TUB, TUBB2A, TWIST1, TYROBP, UBASH3A, UBR1, UBXN1, UCN3, ULBP2, UNC13D, UNC5B, UNG, USP9Y, VAV1, VAV3, VCAN, VCL, VEGFA, VEGFB, VEGFC, VLDLR, VNN1, VPREB3, VPS33A, VSIG2, VSIG4, VTCN1, VWF, WAS, WFS1, WNK2, WNK3, WNT10A, WNT4, WWTR1, XG, XKR4, XYLT1, YWHAE, ZBP1, ZBTB16, ZEB2, ZFAND5, ZFP36, ZNF219, ZNF287, ZYX
Column: mmc2.xlsx-Sheet1-Symbol
Caption: CRC, respectively (univariate Cox p < 0.01, Figures 1C and 1D, detailed information in **Tables S1**)  Table S1. Metabolism-related genes with prognostic significance, related to Figure 1

Genes (909): AADAC, AADAT, AAK1, AANAT, AASS, ABCA3, ABCA4, ABCA8, ABCB11, ABCC1, ABCD1, ABCD4, ABCG2, ABHD4, ACAA1, ACACA, ACAD8, ACADL, ACADVL, ACAT2, ACE, ACLY, ACMSD, ACOT12, ACOT9, ACP3, ACSL3, ACSM5, ACSS3, ACVR1, ACVR1C, ADAMTS2, ADAMTS3, ADARB1, ADCY2, ADCY4, ADH1A, ADH1B, ADH4, ADIPOQ, ADRA2C, AFMID, AGL, AGPAT1, AGPAT4, AHR, AK2, AK5, AKR1B1, AKR1C1, AKR1C3, AKR1C4, AKR1D1, AKR7A3, AKT3, ALDH1A1, ALDH1A2, ALDH1A3, ALDH1L2, ALDH3B1, ALDH5A1, ALDH9A1, ALDOB, ALK, ALKBH5, ALOX15, ALPP, AMD1, AMDHD1, AMFR, AMHR2, ANXA3, AOC3, AOX1, APOC1, APOC3, APOE, AQP3, AQP5, AQP9, ARG1, ARNT2, ARSL, ART4, ASPNAT, ATG9B, ATP10A, ATP2B4, ATP2C2, ATP4B, ATP6AP1, ATP6V0C, ATP6V0D2, ATP6V0E1, ATP6V1D, ATP6V1E1, ATP6V1G2, ATP7A, ATP8A2, ATP8B2, AURKA, AXL, B3GALNT1, B3GALNT2, B3GALT1, B4GALNT4, BAAT, BACE1, BACE2, BARD1, BCAT1, BCAT2, BCHE, BHMT2, BMP1, BMPR1A, BMPR1B, BMPR2, BMX, BPNT1, C1R, C1S, C3, CA3, CA9, CACNA1C, CAMK1, CAMK2G, CAMKK2, CARS1, CASP3, CASP6, CASP8, CASP9, CBLL1, CBR3, CD36, CDA, CDC42, CDC42BPA, CDIPT, CDKL1, CDO1, CDYL, CERCAM, CFB, CH25H, CHAC1, CHEK2, CHIT1, CHPF, CHST1, CHST10, CHST11, CHST13, CHST14, CHST15, CHST2, CHST3, CHST7, CHSY3, CKB, CKMT2, CLCF1, CLK2, CLP1, CNDP1, COPA, COPE, COQ10B, COQ2, COQ6, COX11, COX16, COX18, COX4I1, COX5A, COX6A1, COX6B2, COX6C, COX7A1, CP, CPA6, CPS1, CRLF1, CRYM, CSAD, CSGALNACT1, CSGALNACT2, CTSB, CTSE, CTSF, CTSK, CTSW, CTSZ, CUBN, CYB5R1, CYB5R3, CYBRD1, CYGB, CYP11A1, CYP11B2, CYP19A1, CYP1A2, CYP1B1, CYP24A1, CYP2A6, CYP2C19, CYP2C8, CYP2E1, CYP2S1, CYP39A1, CYP4B1, CYP4F11, CYP4F3, CYP7A1, CYP8B1, DAPK2, DCK, DCLK1, DCLK2, DCTPP1, DDAH2, DDR2, DDX11, DDX25, DDX3Y, DGKA, DGKB, DGKD, DHRS9, DHTKD1, DHX34, DICER1, DIO1, DNASE1, DNM1, DNM3, DNMT1, DNMT3B, DOHH, DOT1L, DPYD, DPYS, DPYSL2, DPYSL3, DSE, DUSP1, DUSP16, DUSP26, DUSP4, DUSP5, DUSP6, DYRK3, DYRK4, EBP, EEF1A2, EIF2AK4, ELOVL2, ELOVL4, ENO2, ENPP2, ENPP7, ENTPD3, ENTPD6, EPHA2, EPHA3, EPHA4, EPHA7, EPHB1, EPHB2, EPHB3, EPHB6, EPRS1, EXTL1, EXTL2, EYA4, EZH2, F13A1, F13B, F9, FABP3, FABP4, FABP5, FAM20B, FAR1, FARSB, FASN, FASTKD2, FBL, FBP1, FGA, FGFR1, FGR, FKBP10, FKBP1B, FKBP5, FKBP7, FKBP8, FKRP, FLT1, FLT3, FLT4, FMO1, FMO2, FOLR1, FOLR2, FOSL1, FTCD, FTO, FTSJ3, FUT5, FUT9, FXN, FYN, GAD1, GAL3ST2, GAL3ST4, GALNT1, GALNT10, GALNT14, GALNT5, GAPDHS, GATC, GATM, GBA3, GBGT1, GC, GCDH, GCG, GCNT2, GDPD3, GDPD5, GEM, GFM2, GFPT2, GFUS, GGH, GGPS1, GGT5, GK, GLOD4, GLT8D2, GLYCTK, GNMT, GNPAT, GNPNAT1, GNPTG, GPAT2, GPX3, GPX7, GPX8, GSS, GSTA1, GSTA3, GSTA4, GSTP1, GSTT1, GUCY1A2, GUK1, GYG1, GYS2, GZMB, HADHB, HAL, HAO1, HAO2, HARS2, HAS1, HAS2, HCK, HCST, HECTD2, HEMK2, HERC1, HEXA, HIF1AN, HIRIP3, HK3, HMBS, HMGCLL1, HMGCR, HPD, HPGD, HPGDS, HS3ST2, HS3ST3A1, HS3ST3B1, HS3ST4, HS6ST3, HSD11B1, HSD17B14, HSD17B2, HSD17B6, HSD3B1, HSPA9, HUWE1, IARS1, IDI2, IDO1, IDO2, IDS, ILK, INMT, INPP4A, INPP5B, INPP5F, INPP5J, INSL3, INSRR, IP6K1, IP6K2, IRAK2, IRAK3, ITPKB, KAT2A, KAT2B, KATNAL1, KDR, KHK, KIAA0319, KIF11, KIF1A, KLK11, KLK13, KLK6, KLK7, KLK8, KMO, L1CAM, LAP3, LARS2, LATS2, LCK, LCLAT1, LDHB, LDHC, LENEP, LHPP, LIPF, LIPG, LMTK3, LOX, LOXL2, LPIN2, LPIN3, LPL, LRPPRC, LRRK2, LTC4S, MAN1C1, MAOB, MAP3K10, MAP3K3, MAP3K6, MAP3K8, MAP4K4, MAPK10, MAPK3, MAPKAPK2, MAPKAPK5, MARK1, MARK2, MARS2, MAST4, MAT1A, MAT2A, MBTPS2, MCCC2, ME1, MEP1B, METAP1, METTL1, METTL13, METTL4, METTL8, MGAM, MGAT1, MGAT2, MGAT4B, MGAT4C, MGST1, MIB1, MINPP1, MKRN3, MMACHC, MMP13, MMP14, MMP2, MMP7, MMP8, MPG, MSRA, MTHFD2L, MTMR14, MTMR4, MTMR6, MUSK, MYLK, MYLK3, MYO5B, NAALAD2, NANS, NAT10, NAT14, NDST2, NDUFA1, NDUFA2, NDUFA7, NDUFA9, NDUFB7, NDUFS4, NEK7, NEU3, NIT1, NLK, NLN, NME1, NME5, NMNAT2, NMT1, NNMT, NPC1, NPR2, NQO1, NR1H4, NSUN4, NT5E, NTRK2, NUAK1, NUDT10, NUDT11, NUDT16, NUDT3, NUDT4, NUP107, NUP188, NUP205, NUP210, NUP54, NUP62, NUP85, NUP93, NUP98, OAT, OCA2, OGDHL, OPLAH, ORMDL3, OSBPL1A, OSBPL5, OSBPL8, OXSM, PADI1, PAFAH1B1, PAFAH1B3, PAICS, PAK1, PAM, PANK1, PAPPA, PARP6, PARP9, PCBD2, PCTP, PDE10A, PDE1A, PDE1B, PDE4D, PDE6A, PDE6D, PDE7B, PDE8B, PDGFRA, PDGFRB, PDHB, PDK4, PDP2, PDSS1, PDZD11, PEX6, PFKFB3, PGLYRP3, PGM3, PHKG2, PIGG, PIGH, PIGL, PIGU, PIGW, PIK3CB, PIM1, PIM2, PINK1, PIP4K2A, PITPNM3, PJA1, PKN1, PKN3, PLA2G12B, PLA2G2D, PLA2G2F, PLA2G4A, PLA2G5, PLAAT3, PLAT, PLAU, PLCE1, PLCG2, PLCH1, PLCL1, PLCL2, PLD2, PLD3, PLK2, PLK3, PLOD1, PLOD3, PLSCR4, PNCK, PNLIP, PNLIPRP1, PNLIPRP2, PNLIPRP3, PNPLA3, PNPLA8, POFUT1, POFUT2, POFUT4, POLA2, POLD4, POLE3, POLE4, POLG, POLG2, POLM, POLR1B, POLR1C, POLR2A, POLR2B, POLR3D, POLR3G, POLR3H, POLR3K, PORCN, PPARD, PPIC, PPID, PPIL2, PPM1B, PPM1E, PPP1CC, PPP1R1B, PPP1R2, PPP1R3C, PPP2R1B, PPP2R2B, PPP2R2C, PPP5C, PPP6C, PRDM7, PRDX2, PRKAA2, PRKAB2, PRKAR2A, PRKD1, PRKG1, PRKG2, PTGDS, PTGES, PTGIS, PTPN12, PTPN14, PTPN20, PTPN21, PTPRD, PTPRE, PTPRH, PTPRM, PTPRN2, PTPRU, PTPRZ1, PTRH2, PUS1, PXDN, QPCT, QRSL1, QSOX1, QTRT1, RAB6B, RAB8A, RANBP2, RAPGEF4, RASL11A, RBP1, RBP3, RBP4, RDH16, RECQL, RENBP, RET, RFWD3, RIMKLB, RIOK3, RIPK2, RIPK4, RNF115, RNF139, RNF149, RNF152, RNF180, RNF182, RNF185, RNF217, ROCK1, ROCK2, ROR1, ROR2, RPE65, RPIA, RPL18, RPL19, RPL23A, RPL27A, RPL38, RPLP2, RPP14, RPS10, RPS19, RPS21, RPS27, RPS4Y1, RPS6KA2, SAT1, SAT2, SCARB1, SCARF2, SCLY, SDS, SDSL, SETD2, SETD6, SETD7, SETMAR, SFXN3, SGK1, SH3GLB1, SH3RF2, SHMT2, SIAE, SLC10A1, SLC11A1, SLC12A2, SLC12A4, SLC13A5, SLC14A1, SLC15A3, SLC16A10, SLC16A2, SLC16A4, SLC16A6, SLC16A7, SLC17A6, SLC18A2, SLC1A1, SLC1A2, SLC20A1, SLC22A15, SLC23A1, SLC24A1, SLC24A2, SLC24A3, SLC25A18, SLC25A20, SLC25A21, SLC26A2, SLC26A4, SLC26A6, SLC26A9, SLC27A1, SLC27A2, SLC28A2, SLC2A1, SLC2A2, SLC2A3, SLC2A8, SLC35A2, SLC37A1, SLC37A2, SLC38A2, SLC38A4, SLC39A1, SLC39A7, SLC39A8, SLC41A1, SLC47A1, SLC4A3, SLC4A5, SLC5A11, SLC5A12, SLC67A1, SLC6A1, SLC6A2, SLC7A11, SLC7A6, SLC7A9, SLC8A1, SLC8A2, SLC9A2, SLC9A9, SLCO1A2, SLCO1B1, SLCO1B3, SLCO3A1, SMOX, SMPD1, SMPD2, SMYD3, SNRK, SORD, SPHK1, SRPK1, ST3GAL1, ST3GAL4, ST3GAL6, ST6GAL2, ST6GALNAC3, ST6GALNAC5, ST6GALNAC6, ST8SIA1, ST8SIA4, STARD3, STARD7, STK17A, STK3, STK38, STX1A, STYXL1, SULT1C4, SULT1E1, SULT2A1, TAP2, TBXAS1, TCF4, TDP1, TEK, TFB2M, TGM2, TH, THRSP, TIE1, TIPARP, TK2, TKTL1, TKTL2, TLK1, TLK2, TNIK, TPMT, TPP1, TPST1, TPST2, TPTE, TRAP1, TRMT1, TRMU, TSSK6, TTBK1, TTBK2, TTL, TYRP1, UBE2C, UBE2H, UBE2J2, UBE2K, UBE2R2, UBR1, UBR3, UBR4, UCK1, UCP2, UCP3, UGCG, UGT2B4, ULK1, ULK2, UNG, UPP1, UQCRQ, USP11, USP12, USP51, USP9Y, UST, VAMP2, VARS1, VKORC1, VNN1, WEE1, WNK2, WNK3, XYLB, XYLT1, YES1, ZDHHC13, ZDHHC15, ZDHHC23, ZDHHC6, ZNRF1
Column: mmc3.xlsx-Sheet1-Symbol
Caption: Cox p < 0.01, Figures 1C and 1D, detailed information in Tables S1 and **S2**  Table S2. Immune-related genes with prognostic significance, related to Figure 1

Paper: PMC10140461
